Paper: PMC12804212
Gene lists read by software from the paper's tables and supplementary files (Rummagene). Names were converted to human gene symbols, whatever the organism studied; row order is not kept.

Column: 277_2026_Article_6807.nxml-Table_1-Gene
Genes (5): CD38 INPP5J LCORL RFPL3 SPATA31F3
